Paper: PMC13653980
Source: Rummagene, which extracts columns of genes from supplementary tables. Genes are given as human symbols even where the study used another organism, and not in the table's order.

Column: mmc1.xlsx-DEGandSerumMetabolites-var2; mmc1.xlsx-DEGandSerumMetabolitesFemales-var2; mmc1.xlsx-DEGandFaecalMetabolites-var2; mmc1.xlsx-DEGandFaecalMetabolitesFemales-var2; mmc1.xlsx-IMandGenes-var1; and 1 more
Genes (10): EHHADH ALDH3A2 ALDH1A1 SERINC1 ALDH9A1 SUCLG2 RETSAT SDHC ACADVL ACOX1

Column: mmc1.xlsx-OtherGeneAndHistology-var1; mmc1.xlsx-OtherGeneAndMetabolites-var1
Genes (48): AUH ACO2 HIBCH OGDHL CPT1B IDH3B ACO1 SUCLA2 HADHA IDH3G SDHD ACAA1 HSD17B10 SDHA BCKDHB IDH3A BCAT2 OGDH ACLY ACADL CS ACADS MDH2 ACADSB BCAT1 ACAD8 PCCA HMGCLL1 CPT2 MDH1 CPT1A IVD ACOX3 DLD DBT ACADM ECHS1 MCCC1 PCCB SUCLG1 HIBADH CPT1C SDHB ACAA2 HMGCL HADHB ALDH6A1 FH
